Paper: PMC3155002
Source: Rummagene, which extracts columns of genes from supplementary tables. Genes are given as human symbols even where the study used another organism, and not in the table's order.

Column: v1.xml-Table_2-Symbol; v1.xml-Table_3-Colon_Cancer
Genes (6): BMP2, BMP4, BMPR1A, BMPR1B, BMPR2, GDF10

Column: v1.xml-Table_4-BMP_Gene
Genes (7): BMP1, BMP2, BMP4, BMPR1A, BMPR1B, BMPR2, GDF10
